Paper: PMC8763888
Source: Rummagene, which extracts columns of genes from supplementary tables. Genes are given as human symbols even where the study used another organism, and not in the table's order.

Column: 41420_2022_821_MOESM3_ESM.docx-0-Gene
Caption: siRNA. The STAT6 siRNA sense and antisense strand sequences are presented in Supplemental Table **2**  Supplemental Table 2
Genes (15): SAT1 DPP4 IL11 AREG IL2 VEGFA IL1A ADM CLCF1 STAT6 CXCL8 PEBP1 GPX4 ANGPTL4 PARK7
